Source: Rummagene, which extracts columns of genes from supplementary tables. Genes are given as human symbols even where the study used another organism, and not in the table's order.

Genes (13): PTEN, DNMT3A, SIRT1, MYC, GSTM2, DNMT3B, SIRT6, ALDH3A1, BRCA1, DNMT1, SIRT3, GAPDH, TP53
Column: 13105_2025_1076_MOESM1_ESM.docx-0-Gene

Paper: PMC12279599
